Paper: PMC11292777
Source: Rummagene, which extracts columns of genes from supplementary tables. Genes are given as human symbols even where the study used another organism, and not in the table's order.

Column: JAH3-13-e032192-s001.pdf-27-BMI_cluster_1
Genes (22): ACSS2, BMAL1, BRWD1, C11orf58, C3orf38, CACNA1C, CDIPT, GGT7, IQCK, KAT5, KCTD15, MSANTD1, MYO6, NEGR1, NLRC3, PLEKHA7, PSMD13, RNASEH2C, SEMA6D, SEZ6L2, SIRT3, SLX4

Column: JAH3-13-e032192-s001.pdf-27-BMI_cluster_2
Genes (6): ADARB2, DLGAP1, PTGR1, RXRG, SKOR2, ZNF483

Column: JAH3-13-e032192-s001.pdf-27-BMI_cluster_3
Genes (21): CCDC85A, CENPW, CHD3, CNNM2, COG6, CYB5D1, DPYD, EGR4, EIF3A, EIF4G3, FAM120A, FBXO41, HNRNPH1, ICE2, KDM6B, LIN28B, NAA38, NDUFS4, OLFM2, OSBP2, PHF21A

Column: JAH3-13-e032192-s001.pdf-28-ZNF131
Genes (5): C14orf39, NUCKS1, RAB29, TET2, ZC3H4

Column: JAH3-13-e032192-s001.pdf-28-Unnamed_0
Genes (11): ATE1, CCDC170, CRTC1, DCPH1, EEFSEC, GAB2, GTF2I, HIP1, JMJD1C, KDM4B, KDM4C

Column: JAH3-13-e032192-s001.pdf-28-RERE-AS1
Genes (18): ARHGAP40, BEND6, BMPR2, BYSL, CCDC85A, CCND3, COG6, CPEB1, CSMD1, CTBP2, RUFY1, SMARCAD1, STXBP4, TMEM88, UNC13C, ZNF197, ZNF35, ZNF518A

Column: JAH3-13-e032192-s001.pdf-29-LOC101929210
Genes (12): MAPK1, MSANTD1, MYO6, OLFM2, PRPF40A, PTPRF, RUVBL1, SMARCAD1, STK33, UHRF1, UNC79, ZBTB46

Column: JAH3-13-e032192-s001.pdf-29-EIF3A
Genes (22): FTO, GPR45, IHO1, JADE2, JHY, KCNK9, KCTD15, KDM3B, MAP2K5, MC3R, MED20, NFAT5, NQO1, OSBP2, PTGR1, REEP2, RPTOR, RXRG, SACK1B, SATB1, SEC16B, SLIT3

Column: JAH3-13-e032192-s001.pdf-30-SNORD13H
Genes (6): STXBP4, TACR3, TGFBRAP1, TRA2B, TRPC6, ZNF483

Column: JAH3-13-e032192-s001.pdf-31-Molecules
Genes (5): CDIPT, DPYD, GGT7, PTGR1, RXRG

Column: JAH3-13-e032192-s001.pdf-32-Molecules
Genes (9): BMAL1, CACNA1C, CENPW, CHD3, KAT5, NDUFS4, NLRC3, PSMD13, RXRG

Column: JAH3-13-e032192-s001.pdf-33-Molecules
Genes (10): CACNA1C, CDIPT, FAM120A, KAT5, KDM6B, MYO6, PSMD13, SEMA6D, SMARCAD1, STXBP4

Column: JAH3-13-e032192-s001.pdf-34-Molecules
Genes (9): CACNA1C, EGR4, EIF4G3, LIN28B, NDUFS4, NLRC3, PSMD13, SEMA6D, STXBP4

Column: JAH3-13-e032192-s001.pdf-40-MAPK1
Genes (5): CCND3, MAP2K5, MAPK1, NFAT5, RXRG

Column: JAH3-13-e032192-s001.pdf-41-MAPK1
Genes (6): CCND3, MAP2K5, MAPK1, NFAT5, NQO1, RXRG

Column: JAH3-13-e032192-s001.pdf-42-GAB2_MAPK1
Genes (6): BMPR2, CCND3, MAP2K5, MAPK1, NQO1, RXRG

Column: JAH3-13-e032192-s001.pdf-45-RXRG
Genes (9): BMPR2, CCND3, MAP2K5, MAPK1, MC3R, NFAT5, PTPRF, RXRG, STXBP4

Column: JAH3-13-e032192-s001.pdf-46-NFAT5_SLIT3
Genes (5): BMPR2, CCND3, MAP2K5, MAPK1, RPTOR

Column: JAH3-13-e032192-s001.pdf-47-MAPK1
Genes (7): BMPR2, CCND3, EIF3A, MAP2K5, MAPK1, NFAT5, RPTOR

Column: JAH3-13-e032192-s001.pdf-48-BMPR2
Genes (8): BMPR2, GAB2, MAP2K5, MAPK1, MED20, NFAT5, RPTOR, STXBP4

Column: JAH3-13-e032192-s001.pdf-49-GTF2I
Genes (5): BMPR2, MAP2K5, MAPK1, NFAT5, RPTOR
